Paper: PMC10523607
Source: Rummagene, which extracts columns of genes from supplementary tables. Genes are given as human symbols even where the study used another organism, and not in the table's order.

Column: pnas.2308435120.sapp.pdf-13-Unnamed_1
Genes (18): ADORA3, AGTR1, CHRM1, CHRM2, CNR1, CNR2, CXCR5, GPR174, GPR34, GPR55, LPAR2, LPAR3, LPAR4, LPAR5, P2RY10, S1PR1, S1PR3, S1PR5
